Paper: PMC9643439
Gene lists read by software from the paper's tables and supplementary files (Rummagene). Names were converted to human gene symbols, whatever the organism studied; row order is not kept.

Column: 41467_2022_34548_MOESM6_ESM.xlsx-Fig_1j-Gene_name
Genes (81): ADORA3, ANGPTL4, ANPEP, ARG2, ARL4D, ATP1A3, CCL2, CCL4, CCL8, CD163, CD2, CD36, CD5, CD6, CD8A, CD96, COL9A3, CXCL16, CXCR4, DHRS2, DUSP1, DUSP6, F13A1, G0S2, GATM, GPR171, GZMK, H3C15, HIF1A, HLA-DPA1, HLA-DQA1, HLA-DQB1, HNMT, IGFBP2, IGFL2, IGLL5, IL1B, IL1R2, INHBA, ITM2A, KLF4, KLRB1, LEF1, LIF, LTB, MAF, MAL, MFAP4, MS4A1, MYB, MZB1, NELL2, NIPAL4, NKD2, PBK, PDK4, PID1, PIM1, PITHD1, PLIN2, POU2AF1, PPARG, PRG2, PRKACB, PTGS2, RIPOR2, RRAS2, SLAMF7, SLC24A3, SLC38A6, SLC7A5, SMOX, SMPD3, SPIB, SPOCK2, TM4SF1, TNFRSF25, TPST1, TRIB3, TSPAN7, VEGFA

Column: 41467_2022_34548_MOESM6_ESM.xlsx-Fig_1j-Official_gene_symbol
Genes (83): ADORA3, ANGPTL4, ANPEP, ARG2, ARL4D, ATP1A3, CCL2, CCL4, CCL8, CD163, CD2, CD36, CD5, CD6, CD8A, CD96, COL9A3, CXCL16, CXCR4, DHRS2, DUSP1, DUSP6, F13A1, FCN1, G0S2, GATM, GPR171, GZMK, H3C15, HIF1A, HLA-DPA1, HLA-DQA1, HLA-DQB1, HNMT, IGFBP2, IGFL2, IGLL5, IL1B, IL1R2, INHBA, ITM2A, KLF4, KLRB1, LEF1, LIF, LIN28B, LTB, MAF, MAL, MFAP4, MS4A1, MYB, MZB1, NELL2, NIPAL4, NKD2, PBK, PDK4, PID1, PIM1, PITHD1, PLIN2, POU2AF1, PPARG, PRG2, PRKACB, PTGS2, RIPOR2, RRAS2, SLAMF7, SLC24A3, SLC38A6, SLC7A5, SMOX, SMPD3, SPIB, SPOCK2, TM4SF1, TNFRSF25, TPST1, TRIB3, TSPAN7, VEGFA
